Source: Rummagene, which extracts columns of genes from supplementary tables. Genes are given as human symbols even where the study used another organism, and not in the table's order.

Genes (409): ENHO YARS1 GHRL IGF1R CCL5 NECTIN1 TNFSF13 AVPR1B WNT7A CADM4 TNFSF9 CLCF1 CR2 EDNRA ACKR3 CSF1 CCL4 CCL2 CLEC2D GALR1 TNFRSF25 GLG1 NOTCH4 ADM2 GPI ADGRG5 CCL23 VSTM1 GRN AXL EGFR FGFRL1 EPB41L1 PGF IL15RA TMEM219 SELE FZD3 CELSR3 HEBP1 NOTCH1 WNT2 MRC1 CCR4 GDF3 IL34 CD36 CD200R1 CD38 TNF KL PTPRK EFNB2 NAMPT TNFRSF18 CD44 IL20 LILRB1 OXTR SLC1A5 ALK ERBB4 RYK FGF7 CD22 GPRC5B KLRF1 NCAM1 ADRB2 CCL14 ENTPD1 FASLG AGER TNFRSF6B BMP5 NRG4 IGF2R EDA2R PDGFRB EFNB1 FPR3 EPHB1 NTRK3 CD47 EFNA3 PLXND1 LHCGR APP CD34 RPS19 CXCR3 BMP3 LDLR NTF3 TEK ADGRV1 FPR2 SEMA7A TGFB1 LILRB4 OSM IL7 SEMA6D KLRC2 BMP6 SIRPG EPHA4 GDF7 APLN IDE GPHA2 BMPR1A FPR1 PDCD1LG2 ESAM MICB SEMA3A CCR10 TNFSF13B BMP4 ADGRG3 MC1R TNFRSF12A CADM1 EDAR MET GRPR OSTN CCR5 GAS6 CCL13 BMP2 HRH1 KITLG CD86 SSTR1 PTGER4 RSPO3 C5AR2 PTH1R DSG2 NTRK1 NOTCH3 VSIR TNFRSF1A NPY1R C5AR1 EPHB4 EPHB3 CD24 ARF1 CSF3R TNFRSF11A EPHB2 LSR HLA-E FAM3B TGFBR3 EPHA6 LIF CALCR CXCL16 CNR2 FLT4 APLNR CKLF CCL18 BMP7 KLRG1 XPR1 GDNF CRIPTO WNT4 SELL CNTF HGF OGN COLEC12 CXCL12 BST2 NRG1 CSF3 FZD8 IL17A FGF23 SCGB3A1 TNFRSF14 CCL8 IL22 SEMA4C PRLR LRP1 KIR3DL2 ASGR1 WNT1 LTBR NECTIN4 ALCAM NPPC ICOS CCL17 MIF TNFRSF17 CCL4L2 CXCL9 FAM3C FGFR1 LGR4 ANGPT4 FZD2 SPN ROR1 FGFR3 PTH2R PTPRR GDF11 PILRA CD83 FZD4 VEGFB TNFRSF10D CCL20 EPHA1 TNFRSF4 PRL LILRB2 NETO2 TNFSF11 CSF2 ANTXR1 ERFE ERBB3 PTN SIGLEC1 CD244 JAM3 BDNF MS4A4A ADM IL4 JAG1 CD96 NGFR SELPLG INHBA KLRK1 IL1RN CX3CL1 NPY5R ADGRE5 RAET1E RXFP1 KIR2DL1 TNFSF8 RAET1G ULBP1 FLT1 MICA CD177 MSTN FLT3LG IL33 VIPR2 SMO IL13 FGFR2 TYRO3 HBEGF F11R KLRC1 VEGFA CD58 ACKR1 CCL7 KDR CCL3L1 AREG ROR2 SIGLEC10 MARCO DLL4 EPHA7 CCR2 IL11 PLAUR EFNA5 KISS1R IL2 SEMA4G FZD5 JAG2 GRIN2B IL13RA2 CSF1R LCK ANGPT1 SCTR CCL19 FGF9 CCL15 SEMA3C AVPR2 WNT5A IL1B KIR3DL1 SORT1 LGR6 HAVCR2 EFNB3 INSL3 PDGFD IL15 SEMA3F CXCR4 SEMA4D EGF CD80 DPP4 SLAMF1 IL24 TGFA BMP8A BTC NECTIN2 SIRPA BAG6 WNT5B AGTR1 INHBB GRIN2C TIGIT CCL26 NCR3LG1 NECTIN3 PTPRS PDGFRA MRC2 TNFRSF9 WNT3 ACKR4 IL6 BDKRB1 CADM3 KIR2DL3 FGF5 CELSR2 IL1A SORL1 CCL28 CXCL6 CAMP IL10 GAL NODAL IL19 SLC7A1 CCL27 LTB CD209 VEGFC GDF6 IL21 CXCR1 AIMP1 DDR1 CCR1 CD70 EPGN NOTCH2 EPHA2 FGFR4 TNFRSF1B IL18 CD226 DAG1 IL26 ITGAL ULBP3 CCL3 FZD1 CD40LG EPHA3 CD274 CCR7 P2RY6 EFNA4 FAS L1CAM MST1R VIPR1 C3AR1 PSAP CXCR2 NTRK2 IL16 CXCL5 RIPK1 WNT11 CCL11 AVPR1A PDGFC ALOX5AP COPA GHR EPHA5 ULBP2 ALB TNFSF10 RARRES2
Column: 13059_2022_2651_MOESM7_ESM.xlsx-A-Unnamed_5; 13059_2022_2651_MOESM7_ESM.xlsx-B-Unnamed_5

Genes (442): CXCR3 JAM2 ACKR1 TNFRSF8 FZD7 KISS1 KIT NECTIN2 COPA GRIN2A CMKLR2 VIP IFNE CLEC2B COL14A1 INSL3 EGF COL11A2 FAM3C F11R NTF3 TNFSF9 TNFRSF13B JAM3 SELP ADGRL1 CXCL5 NTRK1 NTSR1 EFNA5 TNFSF15 NMU ADORA2A MERTK C5AR1 BDNF CSF2 WNT4 HLA-DRB1 FN1 COL4A2 WNT7A CD52 EGFR SELE GDF11 CD72 HLA-DPA1 ADCYAP1 CD160 CD44 TGFB3 PMCH OMD CEACAM6 COL8A2 VTN TNFRSF10C NRG1 COL1A2 PGRMC2 PPY HLA-C TNFSF10 EPHB2 EFNA4 CCL4 TNFRSF1A TNFRSF13C COL26A1 CCL3L1 VSTM1 FGF7 FGFR2 COL4A5 APP TG FBN1 BMP7 CD27 LAMA3 FLT3 CXCL2 COL12A1 KIR2DL3 PROS1 L1CAM CCL7 CCL2 COL28A1 COL10A1 VGF EPOR NOTCH1 PLXNC1 FGFR4 CD47 FCER2 XCL1 CGA EFNA3 ADORA1 RYK LTBR CCL22 CSF1R WNT7B AVP KLRB1 ADORA3 RLN2 COL9A3 COL13A1 NOTCH3 FGF18 CX3CR1 PPBP NCR3 RSPO4 SEMA7A COL1A1 BMP8B EPHA3 GUCY2C SEMA5A COL5A2 FGF1 ACKR2 TSLP MADCAM1 CXCR1 CSPG4 NOTCH2 CD40LG CMKLR1 DLL3 GRIN2D FLT1 COL4A4 CALCR COL9A2 TNFRSF10B TNFSF12 EFNA2 CD55 CCR10 GPHA2 FCGR2A COL27A1 PYY PLXNB1 NPR3 IL16 XCR1 COL7A1 ERBB3 APLNR MSTN CD28 NPR2 TNFSF14 IL37 LRP6 MIF NRP2 EFNA1 TNFRSF11B WNT1 JAG1 ACE2 ANGPT2 EPHB1 PDGFRB ADORA2B IDE CXADR TTR COL11A1 CADM1 FGF5 EDN2 BMP2 COL6A3 DLL1 CCL8 GRP ADGRV1 FGFR3 GPR19 CCR2 PLD2 IGF2 IL4 GRIN2B INHBC ERBB4 IFNL2 CD96 COL6A2 GP1BA CXCL11 LAIR1 GHSR IL13 PLA2G2A CCL19 HLA-B ADGRG5 PDGFRA MDK FAS CD80 EDA CCR1 GPR42 WNT3A CRLF2 IFNL1 SEMA3E C3 PDGFA CXCL1 CD99 FPR2 AXL CXCL3 WNT3 IFNB1 TFF1 COL18A1 GAL CALCB IL1B IL6 DLL4 CSF3 CCL5 LHB CXCL12 EPHB4 IGFL2 FGF17 LTA VCAM1 GALR3 CEACAM5 COL24A1 CD40 SELL COL9A1 HLA-DPB1 PECAM1 HLA-F ALOX5 LGALS9 GPR75 PTHLH TNF LEP TNFSF11 SIRPA COL17A1 EPHA1 CD46 NCAM1 CCL1 SPN CXCL10 BTC KDR COL22A1 NECTIN1 FLT4 SEMA4A COL5A3 CCL25 F2 RLN3 FZD6 THBS1 PODXL CXCR2 WNT2B EPO CCR7 CDH1 COL15A1 GPR37L1 GDNF PVR CCR4 APELA PTGIR FPR3 FGF19 CXCL17 ARTN COL2A1 TIMP1 TIGIT CORT VEGFA RSPO3 CCR5 CALCA FGF2 EPHA2 KLRG2 PDCD1 CCL4L2 OXT HLA-E COL3A1 LAMC1 CD48 LGR4 COL19A1 COL21A1 MET VEGFD FZD9 SSTR1 PTGER3 PTPRC ICAM1 IL15 CADM3 HGF CTLA4 CCR8 PF4 CEACAM1 CCL21 CD70 HLA-G LRP1 TYRO3 CCR6 CD200 IFNG FFAR2 INHBE CCRL2 EPHB6 CCL11 GALR2 WNT5A EPHA4 INHA AGT GH1 NAMPT POMC RLN1 LAMP1 ICOSLG FGFR1 NGF SCGB3A1 GLRA2 TBXA2R COL16A1 COL4A3 MMP2 NRG3 EREG TNFSF13 ADRB2 SPP1 TGFB1 CD6 CD2 TFRC ACVR2A CXCR6 CRTAM PLAUR NOTCH4 CCK COL6A1 IGF1 CSF1 TNFSF4 CXCL8 ACKR3 TNFRSF17 CD1D ANXA1 DPP4 PLXNB2 DSC2 GDF9 GCG GRN PTN EPHB3 CCR3 NPR1 SCT TEK EFNB2 GLP2R NRTN C5 TNFRSF6B CXCL13 TNFRSF10A ESAM NGFR CCL3 ICAM2 GPR37 ICAM4 TNFRSF1B COL4A1 IGFL1 CD8A HLA-A CD74 F10 NRG2 ICAM3 UCN CCL16 LILRA4 THY1 COL8A1 CD226 NRP1 TNC BTLA MST1 CRHR2 SAA1 QRFP TGFB2 VWF COL5A1 PLG TNFSF18 PDGFB LRP5
Column: 13059_2022_2651_MOESM7_ESM.xlsx-C-Unnamed_4; 13059_2022_2651_MOESM7_ESM.xlsx-D-Unnamed_4

Genes (455): FGF9 INSL3 ADM2 CXCL16 IL4 IL2 SEMA3F GPRC5D AIMP1 FZD8 TEK MET PTPRZ1 SLC7A1 AGTR1 ASGR1 CCL26 TNFSF13 IL1RAPL1 PDGFD CCL23 CNR2 ROR1 EFNA3 SLC1A5 VSTM1 EDA2R CCL4L2 CXCL6 PRLR IGF1R CCL3 EDNRA TNFRSF25 CD200R1 FZD2 WNT1 XCL2 GRPR NAMPT ITGAL ADGRG5 DLL4 CCR9 CXCR1 PTPRR ERBB4 BMPR1A NGFR ULBP2 TGFB1 CD58 RAET1G LDLR SCGB3A1 NPPC CCL4 MSTN XCL1 QRFPR CCR3 CELSR3 NOTCH3 VIPR1 NTS NTRK2 JAM3 HRH1 TGFA LEAP2 IL15RA EPHB3 SIRPG IL5 AGER EDAR CD22 PLXNB3 MICB TNFSF10 GHSR FLT4 ADGRE5 IL24 WNT5B BMP6 BMP5 FLT1 GDF3 CCL3L1 P2RY6 BMP3 IL16 MCHR1 FGFR2 CCKBR CD226 ULBP3 PDCD1LG2 CLCF1 VWF SPN EFNB1 CALCR GLG1 ALB CCR2 PTH1R ENHO RAET1L TGFBR3 NPY5R SEMA4G DSG2 WNT3A EPGN EFNA5 CD244 LGR6 TNFRSF11A YARS1 NECTIN4 CD177 MIF SORT1 MS4A4A LILRB4 MST1R LSR WNT5A SEMA4C SST OGN GCG RXFP1 KDR CR2 PLAUR KLRF1 WNT11 GDF6 GAL ACVR2B KIR2DL3 ROR2 IL22 LILRB1 KIR3DL2 FAM3C EPB41L1 CCR7 FGFR1 KL KLRC1 INHBC ALK CSF3R INHBE DDR1 TNFSF9 LIF GPI BDNF AMH CD1D CD40LG CCR4 SELPLG KLRC2 GDNF VEGFB IL17A EPHB2 CCL28 EPHB1 CSF2 LGR4 CRHR2 CCR5 IL36G CCL8 GRN TYRO3 AXL GDF11 TNFSF11 IL33 PDGFC BMP8A CCL20 SEMA3C IL18 FGFR3 GDF10 PSAP IL1RN IL26 KIR3DL1 CXCR4 ADGRV1 CCL15 IL15 L1CAM ANGPT4 PTN CD209 CADM4 FPR2 IGFLR1 EFNB3 DLL3 GPR35 FGFRL1 FGF23 ESAM FZD3 AREG WNT4 CCL27 PDGFRB FZD4 BMP7 ALOX5AP GHRL TIGIT PTGER4 FZD5 BMP4 GPRC5B GUCA2B TNFRSF9 UCN3 FGF5 GRIN2B CEACAM5 ALCAM ERFE ADCYAP1R1 IL20 EFNA4 ICOS EPHA6 CCL13 ADM ACKR4 FAS CCL11 GHR FGF7 CXCL12 CSF1R C3AR1 EPHA1 PGF KLRG1 NTRK3 PLXND1 TNFRSF1A TNFRSF18 CSF1 CSF3 VIPR2 TNFRSF4 KIR2DL1 NPY1R ANGPT1 CNTF DAG1 OSM ANTXR1 FZD10 EPHA2 PDGFRA NECTIN1 SIGLEC1 IL1A AVPR1B IL10 EFNB2 CKLF RSPO3 LCK TNFRSF1B EPHB4 IL13RA2 CEACAM6 SLAMF1 SIRPA NRG1 APLNR FGFR4 CD44 CD80 APP FAM3B CCL19 TNFRSF14 INHBB CD86 APLN ACKR1 MRC1 NTRK1 KITLG CLEC2D CD70 IL34 CD47 MRC2 SELL NECTIN3 CCL17 AVPR2 SMO ACKR3 CD34 NOTCH2 GALR1 SELE TNFRSF10D WNT3 PTPRS VEGFA TNFRSF12A CCL7 CD24 NCR3LG1 IL6 FZD1 OSTN NOTCH4 EPHA7 TNFRSF17 OXTR KISS1R IL17C SEMA3A ADGRG3 BTC IL36RN LTB XPR1 BST2 CXCL9 CCR1 FASLG INHBA CADM1 HBEGF ERBB3 TNFRSF6B IL21 MICA GDF7 F2 FSHR RPS19 C5AR2 EPHA3 CD36 HGF CX3CL1 CELSR2 FGF8 IL7 TMEM219 COLEC12 ULBP1 LILRB2 CCL5 FPR1 RIPK1 LEPR NTF3 UCN2 IL37 CCL2 CEACAM1 FLT3LG SSTR1 IL1B PTH2R EGFR CD96 HLA-E GPHA2 VSIR LRP1 SEMA7A RYK NECTIN2 CD38 AVPR1A PTPRK HRH4 CCL18 WNT7A RAET1E CXCR5 CD83 BMP2 ADRB2 IL11 VEGFC CD274 CCL14 BAG6 ARF1 JAG1 NETO2 F11R SCTR IL13 CXCL5 NRG4 CXCR3 C5AR1 CCR8 TNF KLRK1 PILRA CCR10 SEMA6D NCAM1 COPA LTBR HAVCR2 SEMA4D JAG2 NMUR1 GCGR SIGLEC10 HEBP1 IL19 EPHA4 CXCR2 MARCO FPR3 LHCGR EPOR ENTPD1 IGF2R DPP4 RARRES2 TNFSF13B GRIN2C CAMP NOTCH1 TNFSF8 GAS6 SORL1 EGF MC1R IDE CADM3
Column: 13059_2022_2651_MOESM7_ESM.xlsx-C-Unnamed_5; 13059_2022_2651_MOESM7_ESM.xlsx-D-Unnamed_5

Genes (449): CD55 TNFSF10 ICAM3 INHBE CD99 ADORA2A CSF1R FGF17 TIMP1 EFNA2 IL13 NGFR FZD9 LRP5 COL4A1 SEMA5A COL9A3 FCER2 PLA2G2A CXCL2 COL4A3 MSTN NOTCH4 KLRF2 NRTN NRG1 EPHA4 CD40 NTF3 MST1 CRH FGF1 AXL FLT3 PDGFB CD6 TG QRFP DPP4 CD52 EPHA3 ICOSLG COL3A1 CCR4 CCL4L2 PLXNB2 TYRO3 COL8A2 DLL3 KIT COL24A1 CD2 JAM2 NPR2 INHBC GAL CSF3 EPOR CCL19 COL15A1 CCL7 LEFTY1 FZD7 NOTCH2 IGFL2 EGFR ADRB2 CXADR CD72 IGF2 TNFSF18 TTR CMKLR1 GALR2 NOTCH1 TEK ACKR1 GRIN2A SIRPA IFNA1 VCAM1 CXCL1 XCR1 EPHB6 CXCR6 TNC LRP6 CMKLR2 VEGFD GRN TNFSF15 IFNB1 FGFR1 TNFRSF6B TIGIT IL6 VTN COL4A4 CTLA4 NRP2 GRP COL1A1 GPR75 GAST FGF18 CSF2 FGFR3 IGF1 CXCL17 XCL1 FGF5 TBXA2R SCGB3A1 NECTIN2 VGF NRG3 COL4A6 NCAM1 GIP NAMPT INSL3 TNFSF11 TNFSF12 TNF LAMP1 EPHA1 EDA RLN2 PGRMC2 FAM3C PTPRC SELE NPPA CORT CCL5 COL6A3 F2 CCR10 ADORA2B CADM3 APP IGFL1 ADGRV1 CCR2 COL28A1 ICAM4 UCN AVP CCR3 CCL25 CCL22 OXT PLXNB1 PLD2 CRHR2 BTC PECAM1 CLEC2B MERTK TNFSF4 COL21A1 WNT3 CCL3 COPA COL18A1 FGF2 PVR LAMC1 HLA-B DLL4 PTN LTBR WNT3A NPR3 OMD CALCA CCR8 TGFB1 INHA F10 SEMA3E GP1BA CD48 COL13A1 BMP2 CXCL3 LTA CALCB ERBB3 HLA-C BMP7 EPHA2 PDGFRB DSC2 NTRK1 COL5A1 SEMA4A RLN3 COL11A2 NRG2 TNFRSF1A CSPG4 RYK COL16A1 MMP2 COL12A1 FGF19 TNFSF9 GRIN2B COL4A2 ADGRL1 GDNF VSTM1 F11R FGF7 KLRB1 VWF TNFRSF10B CDH1 FAS PDGFA RSPO3 CD160 FCGR2A EPHB4 KIR2DL3 SSTR1 HLA-A COL19A1 PTGIR SELP SELL CD47 TNFRSF10A CD70 WNT1 CSF1 MDK PDCD1 CALCR CXCL5 KNG1 JAG1 CCL21 GH1 TNFRSF8 PODXL COL6A5 GLRA2 GHSR IFNE ACKR2 GHRHR TFRC TNFRSF1B AGT TNFRSF13B EPHB2 IL15 COL11A1 RSPO4 COL10A1 CD96 FGFR2 HLA-DPA1 LILRA4 GPR19 ADCYAP1 CCL1 CCR5 IDE CXCL8 LRP1 SPP1 GPR37L1 HLA-DQB2 CRTAM GPR37 FZD6 CD28 MADCAM1 IFNG TFF1 CADM1 THY1 TGFB3 CXCR3 ESAM CD46 HGF L1CAM FPR2 NRP1 GALR3 CRLF2 EPO COL9A2 ADGRG5 FPR3 ACKR3 MIF HLA-DRB1 VEGFA COL5A2 FFAR2 C3 COL6A1 PLXNC1 CXCL12 FBN1 HLA-G CD74 COL14A1 EFNA4 ICAM2 PLG TNFSF14 CX3CR1 CCL16 FLT1 TSLP COL8A1 TNFRSF11B WNT7A PTGER3 PF4 DSG2 EPHB3 EFNA1 THBS1 IL4 ACVR2A ADORA1 MLNR CCR7 WNT5A CD40LG PMCH IL16 WNT4 GDF9 PROS1 IL1B GPR42 EDN2 KISS1 CCL2 LAMA3 CEACAM6 GPHA2 PPBP CXCL11 CXCL13 LGALS9 GRIN2D EFNA5 ROS1 SPN PRL IL37 COL6A2 KDR NOTCH3 SEMA7A COL5A3 BDNF APLNR ALOX5 PPY COL22A1 COL2A1 IFNL1 HLA-E SCT CCRL2 COL6A6 RLN1 SAA1 ARTN TNFRSF13C TNFRSF17 ADORA3 COL7A1 FLT4 CCL8 TGFB2 CD80 PLAUR NGF CD1D CD226 EGF LEFTY2 PDGFRA DLL1 MET APELA FN1 ACE2 CXCR1 HLA-DPB1 PYY COL17A1 CCL4 WNT7B FGFR4 LGR4 ANGPT2 TNFRSF10C NECTIN1 COL1A2 GUCY2C CCR6 BMP8B LAIR1 CD27 C5 ERBB4 VIP WNT2B C5AR1 COL4A5 NTSR1 CD200 ICAM1 EFNA3 GDF11 COL27A1 COL9A1 EFNB2 IAPP NMU CXCL10 POMC CEACAM1 CCL3L1 EREG JAM3 ANXA1 EPHB1 HLA-F CD44 BTLA PTHLH CCR1 CXCR2 TNFSF13 NPR1 NCR3
Column: 13059_2022_2651_MOESM7_ESM.xlsx-E-Unnamed_4; 13059_2022_2651_MOESM7_ESM.xlsx-F-Unnamed_4

Genes (451): VSIR INHBB SEMA4G VIPR1 IGFLR1 ADM2 HAVCR2 IL15RA NTRK2 YARS1 LTB GDF6 SORL1 IL5 EFNB3 CD274 HRH1 F11R FZD3 MRC1 SELE FZD5 CD244 NRG4 PILRA WNT1 ICOS IL1RAPL1 NECTIN1 TNFSF10 TNF TNFSF11 KLRF1 GRPR VEGFA EPHB2 BMP8A NODAL BMP6 IL15 AIMP1 ULBP3 RYK EFNB1 CCL27 LCK COLEC12 IL26 HLA-E EPHA1 GPHA2 C5AR2 GDF7 CKLF NECTIN3 SORT1 RSPO3 PDGFD CD70 CXCR3 GPI CCL3 NOTCH2 EPB41L1 CCL17 TNFRSF25 WNT4 NCR3LG1 AMH SCGB3A1 LILRB2 ADGRV1 ALCAM EFNA3 NTRK3 CADM4 IL36G TNFRSF14 IL22 DSG2 AXL SEMA3A NGFR DAG1 ULBP2 NETO2 EPHA3 CCL14 TNFRSF18 AGER ROR1 CLEC2A ALOX5AP FZD4 FCRL4 TGFB1 DPP4 VIPR2 CD47 XCL2 IL2 BTC PLXNB3 APP CCR9 CD38 CRIPTO CXCR4 TYRO3 IGF2R CCR10 SEMA6D CXCR1 ADGRG5 PTH1R CCR2 CXCL6 CAMP NCAM1 KIR3DL1 INSL3 CD86 VEGFC APLN EGF FASLG SSTR1 IDE KLRG1 IL33 BAG6 TNFRSF4 FAM3B IL37 SIGLEC1 ALB PDGFC SIRPG GRN CCR8 ACVR2B ANGPT4 GLG1 TNFRSF6B NAMPT VSTM1 BMP7 CSF2 OSM CALCR SIGLEC10 WNT3 ACKR1 CSF3R IGF1R ALK RARRES2 CD200R1 CCL28 BST2 TNFRSF11A CELSR3 OXTR AREG GDF5 UCN2 IL25 NPY5R PSAP XPR1 INHBC UCN3 EPGN IL1RN ESAM CCL7 KIR2DL3 GPR35 GDF3 CXCR5 ADRB2 IL7 FZD2 CCL18 FGFR1 PTPRZ1 CXCL16 AGTR1 SELPLG FPR3 CCR3 GAS6 KLRC1 IL18 ADGRG3 CD24 NTF3 ENTPD1 CCR4 DDR1 CXCR2 GRIN2B MC1R JAM3 LSR MIF OGN CNR2 PLAUR MS4A4A NTS LILRB1 KLRK1 CADM1 CD40LG KIR2DL1 IL1B CD58 NPR3 ADCYAP1R1 CRHR2 CNTF CCL20 FGFR3 CADM3 BMPR1A EPHB3 EPHA6 TGFBR3 IL10 PTGER4 SLC7A1 INHBE NTRK1 EPHB4 PDCD1LG2 FGF8 CCR7 EGFR FAM3C EPHA7 LDLR SLC1A5 C3AR1 CCL15 GAL NECTIN2 CXCL5 RXFP1 SEMA7A EFNA4 EFNB2 ANGPT1 GHR CELSR2 LRP1 NPR1 PTH2R MCHR1 LIF JAG1 NPPC IL36RN TMEM219 FLT3LG CCL4 TNFSF13 FZD8 DLL3 ASGR1 CCL5 NOTCH3 MICB TEK GDF11 CCL4L2 PRLR BMP4 ACKR4 SIRPA CCL2 NMUR1 NOTCH1 FLT4 CD226 FAS FGF5 NOTCH4 ITGAL FZD1 FGF7 ADGRE5 ERBB3 RAET1E CD177 FGFR2 CCL3L1 SEMA4C IL13RA2 LILRB4 TNFSF8 WNT7A L1CAM CD83 CD36 NPR2 BDKRB1 CD80 MARCO IL16 GRIN2C PDGFRA ERFE SEMA3C TNFRSF10D P2RY6 FGF9 EDAR GPRC5B XCL1 EPHA5 CD96 QRFPR EFNA5 FPR2 IL17C COPA HGF CD44 LTBR DSC3 WNT3A SST ROR2 IL24 HBEGF KISS1R TNFRSF12A CCL19 ARF1 PGF APLNR VWF IL21 SCTR TNFSF9 SPN IL17A MET LEAP2 TNFRSF17 CXCL9 IL36B PRL CX3CL1 CCL13 VEGFB FZD10 EPHA2 PTPRR C5AR1 RAET1L GHSR BMP2 LGR6 CCR5 PTN CEACAM6 RAET1G PDGFRB TIGIT CCR1 ERBB4 EDNRA NPY1R TNFSF13B IL34 AVPR1B EDA2R CCL26 MST1R PTPRK BDNF IL11 DLL4 WNT5A SEMA4D KDR PLXND1 FPR1 GUCA2B KLRC2 SELL TNFRSF1A IL1A EPHA4 EPHB1 ADM GHRL CD22 MICA ULBP1 SEMA3F RPS19 CSF1R GDNF CD34 EPOR CSF3 IL13 AVPR1A JAG2 ACKR3 IL6 ANTXR1 CCL23 FLT1 CXCL12 RIPK1 FGFR4 AVPR2 ENHO LGR4 IL20 FGFRL1 TGFA FGF23 TNFRSF1B BMP3 SMO F2 CLEC2D KIR3DL2 GALR1 MRC2 INHBA MSTN KL HRH4 NECTIN4 CD209 NRG1 HEBP1 PTPRS CCL8 TNFRSF9 KITLG CSF1 IL4 IL19 SLAMF1
Column: 13059_2022_2651_MOESM7_ESM.xlsx-E-Unnamed_5; 13059_2022_2651_MOESM7_ESM.xlsx-F-Unnamed_5

Genes (77): KRT18 SIRPA TMEM176A COL27A1 HILPDA LRP1 ICAM1 CA12 ATP1B1 VCAM1 CCL2 PTN APCS SPP1 SAA1 GSTA1 FGA PLOD2 DPP4 CCDC91 MDK RARRES2 EGLN3 PLIN2 NDRG1 ANXA4 ACKR3 COL8A1 TMEM91 FGB SERPINA1 MGST1 AGTR1 TMEM176B PLXNB2 RRAD COL1A1 ALOX5AP JAG1 COL6A2 CYB5A LAMC1 EGFR CD47 TGFB1 ALOX5 CD40 COL6A1 SLC17A3 TGFBR3 KRT8 SORL1 FXYD2 VEGFA CD44 NUPR1 GDF15 REG1A AGT ANXA1 ANGPTL4 CCND1 CP COL18A1 CD46 FGG NAT8 TNFRSF12A TNFSF13B FPR1 CD24 CXCL12 NNMT CRYAB COXFA4L2 FPR3 CXCL14
Column: 13059_2022_2651_MOESM7_ESM.xlsx-G-Table_S6_Ligand-receptor_means_and_p-values_for_all_cell_interactions_in_ART_PT_and_TT_from_CellPhoneDB_v2_0_and_created_gene_signatures_related_to_Fig6

Genes (86): C11orf96 COL6A3 PDGFRB CCDC102B JAG2 HGF COL8A1 FN1 ACTA2 COX4I2 DLL4 JAG1 CALD1 RGS5 COL5A1 COL6A1 TGFB2 TPM2 PGF TNFRSF12A NOTCH3 COL18A1 FABP4 COL12A1 CD36 GAS6 CYGB COL1A2 ID3 PMEPA1 MCAM TINAGL1 PPP1R14A COL14A1 NOTCH1 THY1 FBN1 COL5A3 FILIP1L FGFR1 CD44 TEK ANGPT2 MGP LAMC1 TGFB3 COL4A1 TBX2 COL3A1 MDK COL1A1 ID4 FRZB CSRP2 TGFBR3 ACKR3 CD40 CSPG4 GJA4 COL6A2 MFGE8 COL4A2 TNFSF12 PLAC9 HIGD1B LRP1 TAGLN NCAM1 CD46 NR2F2 TNC AXL PDGFB CXCL12 SORL1 BGN ADIRF COL5A2 THBS1 TNFSF13B HBEGF MAP1B CPE ADAMTS1 MYL9 SOD3
Column: 13059_2022_2651_MOESM7_ESM.xlsx-H-Table_S6_Ligand-receptor_means_and_p-values_for_all_cell_interactions_in_ART_PT_and_TT_from_CellPhoneDB_v2_0_and_created_gene_signatures_related_to_Fig6

Paper: PMC8969307 (part 2 of 2)
